Paper: PMC9221250
Gene lists read by software from the paper's tables and supplementary files (Rummagene). Names were converted to human gene symbols, whatever the organism studied; row order is not kept.

Column: brainsci-12-00749.nxml--Section
Caption: usefulness of the previously established PD-specific recommendations for ADs. The results are displayed in **Table 4**  Evaluation of the previously established PD-specific recommendationsDD1D2D3D4D5D6D7D8D9D10D11D12
Genes (7): ACKR2, CENPX, DIO2, DIO3, MAB21L3, UBA7, USE1
